Paper: PMC8117221
Source: Rummagene, which extracts columns of genes from supplementary tables. Genes are given as human symbols even where the study used another organism, and not in the table's order.

Column: Table_3.docx-0-ID
Caption: genes, with the risk scoring model according to the weight of each gene ( **Table S3**)  Click here for additional data file
Genes (8): ESM1, FABP4, FGF2, IL36R, OXTR, SLC10A2, UCN, UTS2
